Paper: PMC8663980
Source: Rummagene, which extracts columns of genes from supplementary tables. Genes are given as human symbols even where the study used another organism, and not in the table's order.

Column: main.nxml--Formulation_code
Caption: relatively small (Zheng et al., 2016). This observation supports our findings as shown in **Table 3**  Characterization parameters of the respective naringenin nanoemulgels formulated with different gel bases at varying concentrationsNG1NG2NG3NG4NG5NG6
Genes (5): CSPG4 DXO EGFL8 GPSM3 PRRT1
